Paper: PMC7718395
Source: Rummagene, which extracts columns of genes from supplementary tables. Genes are given as human symbols even where the study used another organism, and not in the table's order.

Column: v1.xml-TABLE_1-Gene
Genes (10): PPIB, ACTB, FGF2, PDGFC, GAPDH, TGFB1, COL3A1, COL1A1, CCN2, PDGFA
